Source: Rummagene, which extracts columns of genes from supplementary tables. Genes are given as human symbols even where the study used another organism, and not in the table's order.

Genes (23): APTX, ATM, ATP7B, COQ8A, CP, CYP27A1, ELOVL4, FGF14, FMR1, FXN, GOSR2, L2HGDH, MLC1, MTTP, NPC1, PDHA1, PHYH, POLR3A, RFC1, SACS, SETX, TTPA, TWNK
Column: v1.xml-TABLE_2-Targeted_gene_s

Paper: PMC12291621
